Gene lists read by software from the paper's tables and supplementary files (Rummagene). Names were converted to human gene symbols, whatever the organism studied; row order is not kept.

Genes (118): ARID5B, ARNT, ARNT2, BMAL1, BRD4, CBX2, CCDC6, CEBPA, CEBPB, CHD4, CREM, CTCF, ELK1, EP300, ESRRA, ETV5, EZH2, FOXA1, FOXA2, FOXJ3, FOXK2, FOXO1, GPBP1L1, HBP1, HDAC2, HNF4G, HNRNPH1, HOMEZ, HOXA5, HOXD1, IKZF1, JDP2, KAT7, KDM5A, KDM5B, KLF12, KLF16, KMT2B, MLX, MLXIP, MXD3, MXD4, MZF1, NBN, NFIB, NFIL3, NFKB2, PATZ1, PAX8, PCBP2, PPARGC1A, PRDM15, PRDM4, RAD21, RARA, RBPJ, RBSN, RCOR1, RFX3, RNF2, RXRB, SALL1, SNAPC4, SNAPC5, SOX6, SP1, SREBF2, STAT6, TBL1XR1, TCF12, TEF, TFDP1, THAP4, THRB, TIGD6, TOE1, TOPORS, U2AF1, UBTF, USF1, YBX1, YY1, ZBTB10, ZBTB14, ZBTB33, ZBTB39, ZBTB7B, ZC3H4, ZFX, ZHX1, ZKSCAN1, ZMAT5, ZNF18, ZNF234, ZNF264, ZNF275, ZNF282, ZNF3, ZNF317, ZNF350, ZNF354B, ZNF432, ZNF490, ZNF558, ZNF569, ZNF576, ZNF629, ZNF639, ZNF652, ZNF713, ZNF747, ZNF782, ZNF800, ZNF83, ZNF841, ZSCAN20, ZSCAN22, ZZZ3
Column: mmc2.xlsx-Data-Gene

Genes (121): ALYREF, ARHGAP4, BRIX1, C4A, CALM3, CCT3, DDX18, DDX21, DDX3X, DDX5, DKC1, DNAJC16, EEF1E1, EMSY, FAU, GATAD1, GLA, H1-10, H1-3, HDAC1, HNRNPA1, HNRNPA2B1, HNRNPM, HNRNPR, HNRNPU, HRG, HSPA5, HSPA8, HSPA9, IGF2BP1, IGF2BP3, ILF2, KDM5A, KPNA2, KRT8, LBR, METTL4, MORF4L1, NIN, NOM1, NOP56, NOP58, NPM1, NPM3, NUCLEOLIN, PABPC1, PABPC4, PHF12, POP1, PRAME, PRDM2, PSMD11, RABGAP1, RBBP4, RBBP7, RBMX, RPL10, RPL10A, RPL11, RPL12, RPL13, RPL13A, RPL14, RPL15, RPL17, RPL18, RPL19, RPL21, RPL23, RPL23A, RPL24, RPL27, RPL27A, RPL28, RPL29, RPL3, RPL30, RPL31, RPL34, RPL36, RPL37A, RPL4, RPL5, RPL7, RPL7A, RPL8, RPL9, RPLP1, RPLP2, RPS12, RPS13, RPS14, RPS15, RPS15A, RPS16, RPS2, RPS20, RPS24, RPS27, RPS3, RPS3A, RPS5, RPS6, RPS7, RPS8, RPSA, RSL1D1, RUVBL1, RUVBL2, SARS2, SF3B6, SIN3B, SLC25A5, SMAP2, ST13, SYNCRIP, TOP2A, TOP2B, TRA2B, TRIM21, UBB
Column: mmc3.xlsx-Data-gene

Paper: PMC12241816
